Paper: PMC8634184
Gene lists read by software from the paper's tables and supplementary files (Rummagene). Names were converted to human gene symbols, whatever the organism studied; row order is not kept.

Column: 2020_259226_ANTIC_SUPPL_TABLES.xlsx-Supplementary_Table_3-Unnamed_1; 2020_259226_ANTIC_SUPPL_TABLES.xlsx-Supplementary_Table_4-Supplementary_Table_4_Sequence_of_smMIP_probes_used_in_this_study; 2020_259226_ANTIC_SUPPL_TABLES.xlsx-Supplementary_Table_7-Supplementary_Table_7_Distribution_of_detected_alterations_based_on_allele_frequency
Genes (7): CREBBP, KRAS, NRAS, NSD2, NT5C2, PTPN11, TP53

Column: 2020_259226_ANTIC_SUPPL_TABLES.xlsx-Supplementary_Table_5-Unnamed_1; 2020_259226_ANTIC_SUPPL_TABLES.xlsx-Supplementary_Table_14-Unnamed_1
Genes (6): CREBBP, KRAS, NRAS, NSD2, PTPN11, TP53
